Paper: PMC12501377
Source: Rummagene, which extracts columns of genes from supplementary tables. Genes are given as human symbols even where the study used another organism, and not in the table's order.

Column: 41419_2025_8006_MOESM2_ESM.docx-1-Terms
Genes (32): HSD17B10, ERP29, NTHL1, CPT2, FASN, KMT5A, CA4, ACOT2, CRAT, METTL3, PRDX6, REEP6, ADSL, UROD, GRHPR, GCDH, MDH2, YWHAH, NSDHL, RAP1GDS1, CEL, ALDH9A1, UGDH, BPHL, APEX1, PCBD1, GLUL, ALDOA, ACAA1, PTPRG, LGALS1, MIF
